Source: Rummagene, which extracts columns of genes from supplementary tables. Genes are given as human symbols even where the study used another organism, and not in the table's order.

Genes (13): HP PEBP1 APOE PRDX2 APOA1 GKN1 PHB1 KNG1 LGALS2 INS TTR VPS29 CRYAB
Column: 12014_2017_Article_9160.nxml--Differentially_expressed_proteins_gene_symbols
Caption: of GH excess and deficiency when compared to models of aging and diabetes (Table **9**)  Proteins regulated by several models of GH excess or deficiencyAPOA1APOEAPOA4TTRHPHBBRBP4A2M

Genes (12): GPX1 CBR3 HSPB1 ENO1 TNNT2 PGAM1 PRDX2 ALB AK1 GAPDH ALDOA ACTC1
Column: 12014_2017_Article_9160.nxml--Unnamed_2
Caption: of GH excess and deficiency when compared to models of aging and diabetes (Table **9**)  Proteins regulated by several models of GH excess or deficiencyAPOA1APOEAPOA4TTRHPHBBRBP4A2M

Genes (6): IDH3A MYL2 ATP5F1B MDH1 SAA1 ALDH3A1
Column: 12014_2017_Article_9160.nxml--Unnamed_3
Caption: of GH excess and deficiency when compared to models of aging and diabetes (Table **9**)  Proteins regulated by several models of GH excess or deficiencyAPOA1APOEAPOA4TTRHPHBBRBP4A2M

Genes (8): TTR HP APOA1 A2M APOA4 HBB RBP4 APOE
Column: 12014_2017_Article_9160.nxml--Unnamed_0
Caption: of GH excess and deficiency when compared to models of aging and diabetes (Table **9**)  Proteins regulated by several models of GH excess or deficiencyAPOA1APOEAPOA4TTRHPHBBRBP4A2M

Paper: PMC5492507
